Gene lists read by software from the paper's tables and supplementary files (Rummagene). Names were converted to human gene symbols, whatever the organism studied; row order is not kept.

Genes (30): A2M, ABL2, ADAMDEC1, ADM, BCAT1, CD300LB, COL6A2, CRABP2, DPP4, DUSP2, ECM1, EGR1, FOSB, GPC4, ID2, ITGA3, MATK, NFKBIZ, NXF1, PLA2G7, PLK2, PLXNC1, PPP1R10, PPP1R15A, RASD1, SLC28A3, SSBP3, TRIB1, UAP1, UBE2S
Column: pone.0198221.s001.xlsx-Sheet1-Highly_expressed_in_HAM_compared_to_MDM
Caption: level between the two cell types. RNAs with prominent expression differences are listed in **S1 Table**  Genes highly expressed at 2 h only in either HAM or in MDM. For genes highly expressed in HAM at 2 h, we also list expression levels at 72 h in HAM, showing the changes during incubation. The 72 h levels are not provided for MDM because changes are mostly minimal. Relative expression levels are in RPMs. Genes previously implicated in TB biology are highlighted (asterisked).(XLSX)  Click here for additional data file

Genes (32): ACER3, ACVR1B, CCL20, CCL3, CCL4, CRNKL1, CSF2, CXCL1, CXCL2, CXCL3, DOLK, EGR1, F3, GEM, GPR84, H2AX, IER3, IFNG, IL1B, IL6, JUN, LIF, NFKBID, NLRP3, OR2B11, PIM3, PRR12, PTX3, SERPINB2, TNFAIP3, TNFAIP6, UVRAG
Column: pone.0198221.s002.xlsx-2h_CtrlvsMtb_HAM-Unnamed_0
Caption: samples, compared to 631, 1546, and 4489 DE genes, respectively, in MDM donor samples (**S2 Table**)  Searchable dataset of RNA expression in HAM and MDM, providing detectable genes, RNA expression levels (Reads Per Million, RPMs) of the mean RPMs of controls plus M.tb-infected, the fold-change between control and M.tb, the p value of differential expression (edgeR), and the false discovery rate (FDR).Genes with and adjusted p value of ≤0.05 are included, except for DE genes in HAM at 2 h (≤0.10). Complete data will be made available in the NCBI Gene Expression Omnibus.(XLSX)  Click here for additional data file

Genes (585): ABI3, ABL2, ACSL1, ACVR2A, ADA, ADM, ADORA2A, AFG2B, AHR, AKIRIN1, AMMECR1L, AMPD3, ANKLE2, ANO8, APOL3, APOO, AREG, ARHGEF3, ARID5B, ARL4C, ARL5B, ARL8B, ARRDC2, ASTL, ATF5, ATM, ATP2B1, ATP5MGL, ATXN1L, B4GALT1, B4GALT5, BAMBI, BATF, BAZ1A, BCL6, BCL9L, BCOR, BHLHE40, BIRC2, BIRC3, BMF, BRPF3, BTG1, BTG2, BTG3, BTN2A2, C2CD4B, C4orf46, CASS4, CBX8, CCL18, CCL2, CCL20, CCL23, CCL3, CCL3L3, CCL4, CCL5, CCL7, CCL8, CCM2, CCR7, CCRL2, CD274, CD302, CD40, CD44, CD58, CD69, CD80, CD83, CDKN1B, CDKN2B, CEBPA, CEBPD, CFB, CFP, CH25H, CHAMP1, CHST7, CHSY1, CIAO2A, CKB, CLCF1, CLEC4E, CNKSR3, COX18, COXFA4L3, CSF1, CSF2, CSF3, CSRNP1, CXCL1, CXCL10, CXCL2, CXCL3, CXCL5, CXCL6, CXCL8, CXCR2, CXCR4, CXCR5, CXXC5, CYLD, CYP27B1, DAXX, DCP1A, DCUN1D3, DDIT4, DDX3X, DDX3Y, DENND4A, DENND5A, DEPP1, DFFB, DIDO1, DLC1, DNAJA1, DNAJB6, DNMBP, DOCK11, DOT1L, DPP8, DRAM1, DUSP1, DUSP10, DUSP16, DUSP2, DUSP5, DYNLT4, DYRK3, E2F7, EBI3, EBLN2, EDN1, EEPD1, EGR1, EGR3, EHD1, EIF1, EIF1B, ELL2, ELOVL7, ENPP2, EREG, ESPL1, ETS2, ETV3, EZH2, F13A1, F2RL3, F3, FAM110A, FAM135A, FAM43A, FAS, FBRS, FBXO32, FCAMR, FERMT2, FFAR2, FGD3, FHL2, FJX1, FLI1, FMNL3, FNDC3B, FOS, FOSB, FOSL2, FOXO3, FRAT1, FRAT2, FRY, FSCN1, FUCA1, FUT4, G0S2, GADD45A, GADD45B, GALNT4, GANC, GBP1, GBP2, GCH1, GCLC, GCNT1, GCNT2, GEM, GIMAP5, GIMAP6, GIMAP7, GLUL, GNE, GP1BA, GPR132, GPR183, GPR34, GPR65, GPR82, GPR84, GRAMD1A, GRAMD2B, GRN, GTPBP4, H1-2, H1-3, H1-4, H1-5, H2AC11, H2AC14, H2AC16, H2AC17, H2AC6, H2BC21, H3C11, H3C12, H3C13, H3C2, H3C3, H3C7, H4C13, HASPIN, HBEGF, HCAR2, HCAR3, HELZ, HEY1, HHEX, HIVEP1, HMGB2, HMOX1, HNRNPLL, HSPA1A, ICAM1, ICAM4, IER3, IER5, IER5L, IFIT2, IFT70A, IL10, IL15RA, IL18, IL1A, IL1B, IL1RN, IL23A, IL2RA, IL32, IL4I1, IL6, IL7R, INHBA, INKA2, IRAK2, IRF1, IRF2BP2, IRF2BPL, IRF8, ITGA1, ITGB8, JAG1, JMJD6, JUN, JUNB, KANK1, KBTBD7, KCNA3, KCNE3, KCNJ2, KCNN4, KDM6B, KLF2, KLF5, KLF6, KLF7, KMO, KYNU, LAMP3, LCP2, LDLR, LIAS, LIF, LILRB5, LRRC34, MAFF, MAP1LC3A, MAP3K14, MAP3K8, MAPK6, MARCKS, MBP, MCL1, MCOLN2, MFSD2A, MGAM, MIDEAS, MMD, MMP7, MOB3C, MSANTD4, MSC, MTF1, MTHFD2, MXD1, MYC, N4BP2L1, NABP1, NAMPT, NAT9, NBN, NBPF14, NCF1, NCR3LG1, NDRG1, NEDD9, NFE2L2, NFKB1, NFKB2, NFKBIA, NFKBID, NFKBIE, NFKBIZ, NIBAN1, NID1, NIFK, NINJ1, NLRP3, NOCT, NR4A1, NR4A2, NR4A3, NT5DC2, OLFML3, OLR1, OR2B11, OR5B21, OSGEPL1, OSM, OTUD1, P2RY6, P2RY8, PAIP2, PCTP, PDE4B, PDGFB, PDK4, PDLIM7, PDSS1, PDZD7, PECAM1, PFKFB3, PGA4, PHF19, PHIP, PHLDA1, PHLDA2, PHLDB1, PIK3R5, PIM1, PIM2, PIM3, PLAGL2, PLAU, PLAUR, PLEK, PLEKHF2, PLK3, PLPP3, PNRC2, POC5, PPP1R15A, PPP1R15B, PPP1R18, PPP4R2, PPTC7, PRAG1, PRDM1, PRDM8, PROSER2, PSEN1, PSMA6, PSTPIP2, PTGER2, PTGER4, PTGS2, PTPN1, PTX3, PVR, PXDC1, RAB12, RALGDS, RAMAC, RAP2B, RAPGEF2, RASAL1, RASGEF1B, RASGRP1, RASL11A, RASL11B, RASSF2, RASSF5, RBM17, RBM45, RDX, REL, RELA, RELB, REM1, RGS1, RGS14, RGS16, RGS2, RHOH, RILPL2, RIN2, RIOX1, RIOX2, RIPK2, RND1, RND3, RNF144B, RNF19B, RRN3, SAMSN1, SAV1, SCARF1, SCN1B, SDC4, SELE, SERPINB2, SERPINB9, SERPINE1, SESN2, SESN3, SFPQ, SGPP2, SH2D3A, SH3GL1, SIAH2, SIN3A, SKIL, SLA, SLC11A2, SLC25A19, SLC2A1, SLC2A6, SLC46A3, SLC7A1, SLC7A5, SLFN5, SMAD1, SMAD7, SMG9, SMN2, SNAI1, SNX11, SOCS3, SOD2, SOWAHC, SPHK1, SPRY2, SQSTM1, SRC, SRGN, STARD8, STAT5A, STK17A, STK40, STX11, TAB2, TAMALIN, TANK, TAPBP, TAS2R31, TASL, TBC1D10A, TBC1D9, TCEAL8, TDG, TENT5A, TFAP4, TGIF1, THBS1, TIFA, TIGD2, TIMP1, TIPE3, TJP2, TLNRD1, TLR2, TLR7, TM6SF1, TMEM39A, TMEM63B, TMEM86A, TMEM88, TNC, TNF, TNFAIP1, TNFAIP2, TNFAIP3, TNFAIP6, TNFAIP8, TNFRSF10B, TNFRSF10D, TNFRSF1A, TNFRSF4, TNFRSF9, TNFSF9, TNIP1, TNIP2, TNIP3, TOP1MT, TP53BP2, TP53INP2, TP53RK, TRIM36, TRIP10, TSC22D1, TSC22D3, TSLP, TWIST1, TXNDC16, TXNIP, UBE2D1, UBE2E1, UBE2J1, UNC119B, UNC5B, UPP1, USP12, UTP3, UXS1, VEGFA, WDR45B, WNT5A, WSB1, WTAP, XBP1, YPEL4, YRDC, ZBTB10, ZBTB14, ZBTB2, ZBTB37, ZBTB44, ZBTB5, ZC3H12A, ZC3H12C, ZCCHC2, ZEB2, ZFP36, ZFP36L1, ZFX, ZKSCAN4, ZNF140, ZNF169, ZNF174, ZNF260, ZNF267, ZNF30, ZNF331, ZNF366, ZNF384, ZNF395, ZNF420, ZNF445, ZNF501, ZNF503, ZNF549, ZNF558, ZNF564, ZNF623, ZNF627, ZNF658, ZNF697, ZNF704, ZNF780B, ZNF786, ZNFX1, ZRSR2, ZSCAN12, ZSWIM4
Column: pone.0198221.s002.xlsx-2h_CtrlvsMtb_MDM-Unnamed_0

Genes (874): AARS1, ABCC5, ABHD12, ABI3, ABI3BP, ABTB1, ABTB2, ACKR3, ACOT11, ACOT2, ACP5, ACSF2, ACSL1, ACSL5, ADAM8, ADAMDEC1, ADAMTSL4, ADCY3, ADGRE3, ADM, ADO, ADORA2A, ADORA2B, AFDN, AIG1, AIM2, AK4, AKAP12, AKIRIN2, ALAS1, ALDH1A2, ALDH2, ALDH3B1, ALOX5, AMDHD2, AMIGO3, ANGEL1, ANKRD22, ANO5, ANOS1, ANTXR2, ANXA11, AOC3, AP3D1, APBA1, APBB2, APOBEC3G, APOBR, APOC1, APOC2, APOL1, APOL4, APOL6, AQP3, ARHGAP10, ARHGAP35, ARHGAP9, ARHGDIB, ARHGEF10L, ARID3B, ARPC1A, ARRDC4, ASAP2, ASB13, ATF3, ATN1, ATP13A2, ATP1B1, ATP2B1, ATP6V0D2, AVIL, AVPI1, B3GALNT1, B3GNT5, BAALC, BAK1, BATF3, BCL6, BHLHE40, BHLHE41, BMAL2, BMF, BNIP3L, BTD, BTG1, BTG3, BTN2A1, BTN2A2, C1orf122, CA12, CABLES1, CAD, CALHM6, CAMP, CAMTA1, CARD19, CASP1, CASP4, CASP7, CASS4, CAT, CBX7, CCDC102B, CCDC106, CCDC50, CCDC69, CCDC71L, CCDC9B, CCL17, CCL2, CCL20, CCL22, CCL23, CCL24, CCL3, CCL3L3, CCL4, CCL5, CCL7, CCL8, CCND3, CCR1, CCR7, CD101, CD180, CD226, CD274, CD300A, CD300E, CD36, CD4, CD40, CD69, CD80, CD84, CD86, CD9, CD93, CDC42EP1, CDCP1, CDK19, CDKN1A, CERK, CFB, CFP, CGAS, CH25H, CHDH, CHI3L1, CHI3L2, CHLSN, CHST15, CHST3, CHST7, CIITA, CILK1, CISH, CKAP4, CKB, CLCN3, CLCN4, CLDN12, CLEC2D, CLEC4A, CLEC5A, CLEC7A, CLMN, CMPK2, CNNM3, COLEC12, COQ8A, CPNE8, CPVL, CR1, CREBRF, CRTAP, CSF1, CSF2, CSF3, CSRNP1, CSTF3, CTNS, CTSF, CXADR, CXCL1, CXCL10, CXCL11, CXCL2, CXCL3, CXCL5, CXCL8, CXCL9, CXCR4, CXXC5, CYB5R3, CYCS, CYP27B1, CYP3A5, DAPK1, DAXX, DBP, DCANP1, DCP1A, DCUN1D3, DDX60, DDX60L, DERL1, DESI1, DGKA, DNAH1, DNAJB9, DNAJC18, DNASE2, DOCK1, DOT1L, DPEP2, DPP4, DPY19L1, DPYD, DST, DTX3L, DUSP2, DUSP4, DUSP5, DUSP6, DYNLT1, DYRK3, DYRK4, EAF1, EBI3, ECSCR, EDN1, EEF1AKMT3, EEF2K, EEIG2, EEPD1, EGR2, EHD1, EIF1B, EIF2D, EIF4EBP1, ELOB, ELOVL7, EML4, EMP1, ENDOD1, ENPP4, EPB41, EPB41L1, EPHX1, EPSTI1, EREG, ERMP1, ETS2, EVI2A, EXOC4, EZH2, F3, FABP3, FABP4, FABP5, FAM124A, FAM156B, FAM168A, FAM78A, FARP1, FBXO6, FCAR, FCGR2C, FCRLA, FERMT2, FFAR4, FGD5, FGF10, FLT1, FMO5, FNIP2, FOLR3, FOXRED2, FPR1, FPR3, FRS3, FUCA1, FXYD6, FYB1, FYTTD1, G0S2, GADD45G, GALC, GALNT7, GASK1B, GBP1, GBP2, GBP3, GBP4, GBP5, GCA, GCH1, GCHFR, GDF15, GFPT2, GIMAP8, GLIPR1, GLIPR2, GMPPB, GNA15, GNG11, GOLGA2, GOLM2, GPD1L, GPNMB, GPR132, GPR68, GPR84, GPR85, GPX3, GRAMD1A, GRN, GRPEL1, GZMB, H4C4, HAMP, HAPLN3, HBEGF, HCAR2, HCAR3, HDAC5, HEG1, HELZ2, HES2, HEXB, HIP1, HIVEP2, HIVEP3, HLA-DOA, HLA-DQA1, HLA-E, HLX, HMGXB4, HMOX1, HNRNPF, HPSE, HS3ST2, HS3ST3A1, HS3ST3B1, HSD11B1, HSPA6, HTATIP2, ICAM1, ID2, IDO1, IER3, IFI27, IFI35, IFI44, IFI44L, IFIH1, IFIT1, IFIT2, IFIT3, IFIT5, IFITM1, IFITM3, IFT172, IGF1, IGSF6, IL15RA, IL18BP, IL1A, IL1B, IL1RN, IL23A, IL2RA, IL2RB, IL32, IL36G, IL3RA, IL6, IL6R, IL7R, ILF2, IMPA2, IMPDH1, INHBA, INPP5K, IRAG2, IRAK2, IRF1, IRF4, IRF7, IRF9, ISG15, ISG20, ITGA1, ITGA2, ITGAM, ITGB3, ITPR1, ITPRID2, JAKMIP2, JCAD, JUNB, KANK1, KBTBD8, KCNA3, KCNAB1, KCNJ5, KCNN4, KDM2B, KDM6B, KIAA0513, KIF3C, KLF11, KLF13, KLF7, KLHDC8B, KLHL17, KLHL24, KREMEN1, KRT23, KRT79, LAMB3, LAP3, LCP2, LDHB, LDLR, LDLRAP1, LENG1, LIF, LILRB5, LIMK2, LMNB1, LNPEP, LONRF1, LRG1, LRP12, LRRC45, LRRC8C, LTA, LTA4H, LXN, LY86, LYRM1, MAP1LC3A, MAP3K11, MAP3K20, MAP3K5, MAP3K7CL, MAP7, MARCKS, MARVELD1, MATK, MB21D2, MBNL2, MCEMP1, MCM6, MDM4, ME1, MECR, MET, METRNL, METTL1, METTL9, MFAP5, MFGE8, MFNG, MFSD2A, MGAT4B, MICAL1, MICAL2, MIPEP, MLKL, MMP1, MMP10, MMP12, MMP9, MOB3B, MOB3C, MPEG1, MPHOSPH6, MPND, MPP1, MPP7, MPZL2, MRC1, MRPL43, MRPS6, MS4A4A, MSC, MT2A, MTF1, MUCL1, MX1, MXD1, MXI1, MYO1B, MYO1G, N4BP1, N4BP2L1, NAA38, NAB2, NABP1, NACC2, NAMPT, NARF, NBEAL2, NBN, NCK1, NDRG1, NDUFV2, NEMP1, NEURL3, NFAM1, NFAT5, NFIA, NFKBID, NFKBIZ, NIBAN1, NIBAN2, NID1, NIPAL2, NIPSNAP1, NLN, NLRC5, NLRP3, NNMT, NPAS2, NPC1, NPL, NR1D1, NRIP3, NT5E, NUDT19, NUDT6, NUPR1, NXF1, OAS2, OCSTAMP, OGFR, OPN3, OR6K3, OR6N1, OSM, OTUD7B, OTULINL, P2RY1, PAG1, PANX1, PARP9, PASK, PBXIP1, PCED1A, PCNT, PCNX1, PCYOX1, PDCD1LG2, PDE6G, PDK2, PDK4, PELI3, PELO, PELP1, PFKP, PGAP1, PGM5, PGS1, PHACTR1, PHLDA2, PHLDA3, PI3, PIGK, PIGQ, PIK3IP1, PIK3R6, PIM1, PINK1, PKDCC, PKIA, PLAAT4, PLAU, PLBD2, PLCD1, PLCL1, PLEKHA7, PLEKHB1, PLEKHN1, PLK3, PLSCR1, PLTP, PLXND1, PML, PMP22, PNP, PNPLA1, PNPLA3, PNPLA6, POFUT3, POLR3D, PPARD, PPBP, PPFIBP1, PPP1R15B, PPP1R18, PPP3CC, PPT2, PRADC1, PRKACB, PRPF3, PRR5L, PRRG4, PRXL2B, PSMB9, PSME2, PSME4, PSTPIP2, PTAFR, PTGFRN, PTGS2, PTP4A1, PTPN7, PTPRF, PTX3, PVALB, PVR, PWWP2B, PXN, R3HDM1, RAB39A, RAB42, RALGDS, RAPGEF3, RASGRP1, RBMS1, RBPJ, RCN1, RETREG1, RFTN1, RHCG, RHOBTB3, RHOG, RHOH, RHOU, RIPK2, RNASET2, RNF130, RNF141, RNF168, RNF19B, RNF213, RNPEPL1, RPL22, RRAD, RSAD2, RSPO3, RTN4R, RUNX1, RUSC2, S100A4, SAMD1, SAMD9L, SAMSN1, SAV1, SBK3, SBNO2, SCARB1, SCARF1, SCD, SCIMP, SDC4, SDS, SDSL, SEMA4A, SEMA4D, SERPINB2, SERPINB7, SERPINB9, SERPINE1, SERPINE2, SERPINF1, SERTAD1, SFPQ, SGCG, SGPP2, SH3PXD2A, SH3RF1, SIGLEC5, SIK3, SIPA1L1, SIRPB1, SIRPB2, SLAMF1, SLAMF6, SLAMF7, SLAMF8, SLC16A5, SLC19A3, SLC22A1, SLC25A22, SLC25A25, SLC25A29, SLC25A37, SLC27A1, SLC27A3, SLC28A3, SLC29A1, SLC29A3, SLC2A3, SLC35B4, SLC35E3, SLC37A2, SLC39A14, SLC41A2, SLC44A2, SLC46A1, SLC46A3, SLC48A1, SLC5A3, SLC66A3, SLC7A11, SLC8B1, SLC9B2, SLCO2B1, SLIT3, SMAD7, SMOX, SMPDL3A, SNTA1, SNTB1, SNX8, SOCS3, SORD, SORL1, SOX4, SP140, SPARC, SPATA13, SPIN4, SPP1, SPRED1, SPTSSA, SQOR, SSH2, STAC, STAP1, STARD8, STAT1, STEAP3, STING1, STK26, STON1, STON2, STRIP2, SUCNR1, SULT1C2, SUMF2, SYNGR2, TAF1, TAGAP, TAP1, TAP2, TBC1D8, TBX21, TCP11L2, TEFM, TEX30, TFCP2L1, TFPI2, TGFA, TGFBI, TGM2, THBD, THBS1, TIMP2, TLR2, TM4SF1, TM7SF3, TMC8, TMCC3, TMEFF1, TMEM106A, TMEM170B, TMEM171, TMEM176A, TMEM217, TMEM236, TMEM254, TMEM273, TMEM39A, TMEM45B, TMEM86A, TMT1A, TMUB1, TNC, TNF, TNFAIP6, TNFAIP8, TNFRSF12A, TNFRSF21, TNFSF10, TNFSF13, TNFSF15, TNIP1, TNIP3, TNS1, TOE1, TOM1L2, TOP1, TOR3A, TPCN1, TPST2, TREM1, TREM2, TRHDE, TRIB1, TRIB2, TRIM21, TRIM25, TRIM36, TRPC6, TSC22D1, TSFM, TSLP, TSPAN13, TSPAN4, TSPYL2, TTC39B, TTYH2, TTYH3, UBAC1, UBASH3B, UBD, UBE2L6, UBE2S, UGP2, ULK1, USF2, USP13, USP30, UTRN, VAMP5, VASP, VCAN, VDR, VPS26B, VPS9D1, VSIG4, VWA8, WARS1, WDR81, WDR91, WLS, WNT5A, XAF1, XBP1, XRN1, YIF1A, YPEL3, YRDC, YY2, ZBTB4, ZBTB7A, ZC3H12A, ZC3H12C, ZC3H3, ZDHHC7, ZFAND5, ZFP36L1, ZNF267, ZNF385A, ZNF586, ZNF589, ZNF652, ZNF74, ZNFX1
Column: pone.0198221.s002.xlsx-24h_CtrlvsMtb_HAM-Unnamed_0

Genes (1481): A4GALT, AAMP, ABAT, ABCC5, ABCG2, ABHD4, ABHD6, ABI2, ABI3, ABLIM1, ABLIM3, ABTB2, ACACB, ACBD5, ACE, ACER2, ACOT11, ACP5, ACSF2, ACSL1, ACSL5, ADAM19, ADAMTS10, ADAMTS15, ADAMTS6, ADAMTSL4, ADARB1, ADCY8, ADGRE1, ADGRE2, ADGRE3, ADGRG6, ADHFE1, ADM, ADORA2A, ADORA2B, ADORA3, ADRA2B, ADRB2, AFAP1L1, AGPAT3, AGTRAP, AIFM2, AIG1, AIM2, AK2, AK5, AK8, AKAP5, AKAP6, AKR1B1, AKR7A2, AKT1S1, ALAS1, ALOX5AP, ALPK3, AMDHD1, AMPD3, ANAPC10, ANKH, ANKRD13A, ANKRD22, ANKRD36, ANKRD36B, ANKS6, ANLN, ANOS1, ANTXR1, AP1S3, AP2A2, AP5B1, APBA1, APBB2, APMAP, APOBEC3A, APOBEC3D, APOBEC3F, APOBEC3G, APOC1, APOC2, APOL1, APOL3, APOL4, APOL6, APOO, APPL2, AQP9, ARFGAP3, ARFRP1, ARHGEF17, ARHGEF9, ARID3A, ARID5A, ARID5B, ARL4C, ARL5A, ARNT2, ARSB, ASAP2, ASB2, ASIC1, ASPHD2, ASPM, ASRGL1, ATF5, ATOX1, ATP11A, ATP2B4, ATP2C1, ATP8A1, ATXN7, AVIL, AVPI1, B4GALT1, B4GALT5, B9D1, BACE1, BAIAP2, BAK1, BATF, BATF3, BAZ1A, BBIP1, BCKDHB, BCL3, BCL6, BCL9L, BEX1, BEX3, BID, BIRC3, BIRC5, BMAL2, BMF, BPGM, BRCA2, BRI3BP, BTBD2, BTD, BTG3, BTN3A2, BUB1B, C11orf21, C17orf58, C1QB, C1QBP, C1R, C1RL, C1S, C1orf115, C1orf122, C1orf162, C2, C21orf91, C3, C4A, C4B, C5AR2, C5orf15, CA12, CABLES1, CACNA2D3, CACNB1, CACNB3, CADM1, CALHM6, CALM2, CALM3, CAMK1, CAMK1D, CAMK2B, CAMKK1, CAMP, CAPS2, CASP1, CASP4, CASP7, CAT, CATSPERE, CBFA2T3, CBLN3, CBR3, CBX6, CBX7, CBX8, CCDC102B, CCDC112, CCDC134, CCDC15, CCDC50, CCL15, CCL18, CCL19, CCL2, CCL20, CCL23, CCL3, CCL3L3, CCL4, CCL5, CCL7, CCL8, CCNB2, CCND2, CCNE2, CCNY, CCR7, CCSER1, CCSER2, CD101, CD109, CD163L1, CD180, CD1A, CD1C, CD200R1, CD22, CD226, CD274, CD28, CD300E, CD300LB, CD300LF, CD302, CD36, CD38, CD40, CD44, CD47, CD48, CD52, CD59, CD6, CD69, CD7, CD74, CD80, CD82, CD83, CD8A, CD9, CD93, CDA, CDC42SE2, CDCA7L, CDH1, CDK14, CDKL1, CDKN2B, CDR2, CEACAM21, CEBPB, CELF1, CEMIP, CENPF, CENPV, CEP68, CEP70, CEP85L, CERK, CERS6, CFAP61, CFB, CGAS, CH25H, CHI3L2, CHMP5, CHN2, CHRNA1, CHST7, CIDEB, CIITA, CIMAP1B, CISH, CIT, CKAP2, CKAP4, CKB, CLCF1, CLEC1A, CLEC2B, CLEC4D, CLEC4E, CLEC5A, CLEC6A, CLIP4, CLMP, CLN6, CMBL, CMPK2, CNNM3, CNRIP1, COBL, COL15A1, COL23A1, COL6A1, COLEC12, COXFA4L3, CP, CPM, CPNE2, CPVL, CR1, CR1L, CRABP2, CREB3L4, CRIM1, CRISPLD2, CRYBB1, CRYL1, CSF2RB, CSF3R, CST3, CTNNBIP1, CTNNBL1, CTRL, CTSF, CTSO, CTSZ, CUL1, CUTA, CXADR, CXCL1, CXCL10, CXCL11, CXCL2, CXCL3, CXCL5, CXCL8, CXCL9, CXCR1, CXCR4, CXCR5, CYBB, CYBRD1, CYGB, CYLD, CYP1B1, CYP27A1, CYP27B1, CYP4X1, CYSLTR1, CYTH3, DAAM1, DAB2, DAPL1, DAPP1, DAXX, DBP, DCBLD2, DCHS1, DCLK2, DDX21, DDX60, DEF6, DENND11, DENND1A, DENND2B, DENND3, DENND5A, DEPTOR, DESI1, DEXI, DGKD, DGLUCY, DHRS11, DHRS4, DHRS4L2, DHRS9, DHX58, DKK2, DLGAP5, DMXL2, DNAAF11, DNAAF4, DNAI3, DNAJA1, DNAJC12, DNAJC7, DNASE2B, DNM1, DNM3, DNPEP, DOCK4, DOCK8, DOCK9, DOK2, DOP1B, DPEP2, DRAM1, DRAM2, DTNA, DTX3L, DUSP5, DUSP7, DYNLT1, DYRK4, DYSF, EAF1, EBI3, EDN1, EEF1AKMT3, EEPD1, EFHC1, EFR3B, EHBP1L1, EHD1, EHD3, EIF1AY, EIF2AK2, EIF4EBP1, ELF4, ELL, ELMO1, ELMO2, ELOVL7, EMC9, EMILIN1, EMP1, EMP2, ENC1, ENPP2, ENPP4, ENTPD5, EPB41L1, EPHB2, EPHB6, EPN2, EPOP, EPSTI1, ERAP2, EREG, ERLIN1, ERMP1, ESCO2, ESYT2, ETFDH, ETNK2, ETV5, ETV7, EVC, EXT1, F13A1, F3, FABP3, FABP4, FABP5, FADS3, FAIM2, FAM111B, FAM117A, FAM124A, FAM131B, FAM186B, FAM20A, FAM43A, FARP1, FAS, FAT1, FAXDC2, FBLN5, FBXL2, FBXO6, FBXW9, FCAMR, FCAR, FCGBP, FCGR1A, FCGR2B, FCGR2C, FCGRT, FCMR, FCN1, FCRLB, FER1L6, FFAR2, FFAR4, FGD2, FGD5, FIGNL1, FIRRM, FKBP5, FN3KRP, FNBP1L, FOLR2, FOSL2, FOXP1, FOXRED2, FPR1, FPR2, FRMD3, FRMD4A, FRY, FSCN1, FUCA1, FXYD6, FYN, FZD6, G0S2, GADD45B, GADD45G, GALM, GALNT12, GALNT3, GAS2L3, GATM, GBP1, GBP2, GBP3, GBP4, GBP5, GCH1, GCHFR, GDF15, GFOD1, GIMAP4, GIMAP5, GIMAP6, GIMAP7, GIMAP8, GINS2, GLCCI1, GLDN, GLI3, GLIPR1, GLIPR2, GLRX, GLT1D1, GLUL, GNA15, GNB5, GNG12, GNG2, GNLY, GOLGA7B, GP1BA, GPA33, GPAT2, GPD1, GPD2, GPER1, GPR132, GPR141, GPR183, GPR34, GPR68, GPR82, GPR84, GPR85, GPSM2, GPX3, GRAMD1A, GRIK4, GRINA, GRIPAP1, GSDMD, GSTM1, GSTM2, GTPBP1, GTSE1, GYS1, GZMA, GZMB, H1-5, H2AC11, H2AC12, H2AC14, H2AC16, H2AC17, H2BC14, H2BC15, H3C1, H3C11, H3C12, H3C13, H3C2, H3C3, H3C7, H3C8, H4C1, H4C3, HACD1, HACD4, HADH, HAMP, HAPLN3, HASPIN, HBEGF, HCAR2, HCAR3, HCK, HEG1, HELB, HELZ2, HERC5, HESX1, HGSNAT, HHEX, HIVEP1, HIVEP2, HJURP, HK1, HK2, HLA-DOA, HLA-DPB1, HLA-DQA1, HMOX1, HNRNPF, HNRNPUL1, HOMER3, HORMAD1, HPCAL1, HPGD, HPGDS, HPS5, HRK, HS3ST1, HS3ST3B1, HS6ST1, HSD11B1, HTR2A, HTR2B, HYCC2, ICAM1, ICAM3, ID2, IDO1, IDO2, IER3, IFI27, IFI35, IFI44, IFI44L, IFIH1, IFIT2, IFIT3, IFIT5, IFITM1, IFITM3, IFNA1, IFNG, IFNGR2, IFT172, IGF2BP3, IGFBP4, IKBKE, IL10RA, IL12RB1, IL15, IL15RA, IL18, IL18BP, IL1A, IL1B, IL1R1, IL1RN, IL23A, IL27, IL2RA, IL31RA, IL32, IL4I1, IL4R, IL6, IL7, IL7R, IMPA2, INHBA, INSIG2, INSR, IQGAP3, IRAK2, IRAK3, IRF1, IRF3, IRF7, IRF8, IRF9, ISG15, ISG20, ISM1, ITGA3, ITGA9, ITGAL, ITGB8, ITPK1, ITPRIPL2, JADE1, JAG1, JAK2, JAK3, JAML, JCAD, JUNB, JUP, KARS1, KAT6A, KBTBD7, KCNA10, KCNAB1, KCNF1, KCNJ2, KCNJ5, KCNN4, KCNQ1, KCTD17, KEAP1, KEL, KIAA0040, KIAA1328, KIAA1671, KIF13A, KIF20B, KIF4A, KIF9, KITLG, KLF9, KREMEN1, KRT17, KRT79, KYNU, LACTB, LAD1, LAMB3, LAMP3, LAP3, LARGE1, LAYN, LCLAT1, LCP2, LDHAL6B, LDLRAD4, LGALS2, LGALS3, LGALS3BP, LGALSL, LGI2, LGR4, LHFPL6, LILRA2, LILRB1, LILRB3, LILRB4, LILRB5, LIMK2, LITAF, LMNB1, LMO2, LMO4, LMTK2, LNPEP, LPAR1, LPCAT1, LPXN, LRMDA, LRP1, LRP11, LRP12, LRP3, LRP5, LRP8, LRRC61, LRRC75A, LRRK2, LSP1, LTA, LTBP2, LTC4S, LXN, LY86, LY9, LY96, LYN, LYRM4, LYRM9, LYSMD2, LYVE1, LZTFL1, MACROH2A2, MAF, MAML3, MANSC1, MAP1LC3A, MAP3K7CL, MAP7, MARCKS, MARCO, MBOAT1, MBP, MCL1, MCM10, MCOLN2, MCOLN3, MCTP1, MCUB, MDGA1, ME3, MELTF, MERTK, METTL4, MFAP5, MGAM, MGAT5, MICAL2, MICAL3, MICB, MIER1, MIIP, MKI67, MLLT6, MMAA, MMD, MMP14, MMP25, MMP8, MN1, MOSPD1, MOV10, MRC1, MRC2, MRGPRF, MROH7, MS4A4A, MS4A6A, MS4A6E, MSC, MSH2, MSI2, MSRB1, MT1E, MT1F, MT1G, MT1H, MT1M, MT1X, MT2A, MTF1, MTHFD2, MTMR1, MTSS1, MTURN, MUC1, MUCL1, MVP, MX1, MX2, MXD1, MXD4, MXI1, MYBL2, MYEOV, MYH11, MYO1D, MYO1G, MYO7A, MYOF, MYOM1, MYOZ1, MYPOP, N4BP1, N4BP2L1, NAA16, NAMPT, NAPA, NAV1, NBN, NBPF1, NCAPG, NCAPH, NCF1, NDP, NDRG1, NDUFB3, NECAP2, NECTIN2, NEMP1, NENF, NES, NEURL2, NEURL3, NFATC2, NFE2L1, NFE2L3, NFIA, NFKB1, NFKB2, NFKBIA, NFKBIB, NFKBIE, NFKBIZ, NHS, NINJ1, NINJ2, NIPAL4, NISCH, NKG7, NLRC5, NLRP1, NLRX1, NME4, NMI, NMRK2, NOD2, NOTCH1, NOXA1, NQO1, NR1H3, NR3C1, NR3C2, NRSN2, NSMCE4A, NT5DC1, NT5M, NUB1, NUDT7, NUP50, OAS1, OAS2, OAS3, OGFR, OLFM1, OLFML2B, OPTN, OR2AT4, OSBPL7, OSM, OTUD1, OTUD4, OTUD7B, OTULINL, OVGP1, OXNAD1, P2RX1, P2RX7, P2RY11, P2RY13, P4HA3, PABIR3, PAG1, PANX1, PAQR5, PAQR7, PARP10, PARP12, PARP14, PARP15, PARP3, PARP9, PCDH1, PCLAF, PCNX1, PCOLCE2, PDCD1LG2, PDCD4, PDE4B, PDE4D, PDE4DIP, PDGFC, PDK2, PDK4, PDLIM2, PDPN, PDRG1, PDSS1, PEBP4, PER3, PFKFB3, PFKP, PGA4, PGGHG, PGM2L1, PHC2, PHF11, PHGDH, PHLDA1, PHLDA2, PHLPP1, PHYHD1, PIGR, PIK3C2B, PIK3IP1, PILRA, PIM1, PIM3, PINK1, PKD1L1, PKM, PLA2G4A, PLAAT4, PLAGL2, PLAUR, PLB1, PLCB2, PLCXD1, PLEK, PLEKHA7, PLEKHG3, PLEKHM3, PLEKHO1, PLGRKT, PLK1, PLK3, PLOD2, PLSCR1, PMFBP1, PML, PNKD, PNPLA3, PODXL, POLR3D, PON2, POU2F2, PPA1, PPARG, PPARGC1B, PPP1R15A, PPP1R15B, PPP1R18, PPP1R3G, PPP2CA, PPP3CA, PPP3CC, PPP4R2, PRDX6, PRELID1, PRELID3B, PRKACB, PRKAR2B, PRKCA, PRKCD, PRKCE, PRMT2IP, PRMT5, PROCR, PRPF3, PRRC1, PRRC2C, PRRG4, PRSS22, PSAT1, PSD3, PSMA2, PSMA3, PSMA5, PSMA6, PSMB10, PSMB3, PSMB4, PSMB8, PSMB9, PSME1, PSME2, PSRC1, PSTPIP2, PTGER2, PTGER4, PTGES, PTGFRN, PTGIR, PTGS2, PTPN1, PTPN13, PTPN2, PTPRC, PTPRF, PTPRJ, PVR, PXMP2, QPRT, RAB38, RAB39A, RAB3A, RAB42, RADX, RALA, RAMP1, RAP1GAP, RAP2A, RAPGEF2, RAPGEF3, RAPH1, RARA, RASGRP1, RASGRP4, RASL11B, RASSF4, RBBP7, RBP1, RBP7, RBPMS2, RCN1, RDX, REEP1, RELA, RELB, RELT, REPS2, RFX7, RGCC, RGS14, RGS16, RGS18, RGS2, RGS20, RHBDF1, RHBDF2, RHOBTB1, RHOBTB2, RHOBTB3, RHOH, RHOU, RIGI, RILPL2, RIPK2, RMC1, RMI2, RNASE1, RNASE2, RNASE6, RNASET2, RND3, RNF114, RNF122, RNF125, RNF128, RNF141, RNF144B, RNF149, RNF19B, RNF213, RNF24, RPS14, RPS6KA2, RRM2, RRM2B, RRP12, RSAD2, RTL5, RTN4R, RTP4, S100A12, S100A8, S100A9, S100Z, SAMD9L, SBNO2, SCAI, SCAMP5, SCARB1, SCARF1, SCIN, SCN1B, SDC1, SDC4, SDE2, SDHD, SEC14L2, SECTM1, SELENOP, SEMA4A, SEMA4B, SEMA4D, SEMA5A, SERINC2, SERPINA1, SERPINB9, SERPING1, SESN1, SESN3, SFXN2, SGPP2, SGSM2, SH2B3, SH3PXD2A, SH3PXD2B, SH3RF2, SHISA2, SHMT1, SHROOM1, SHTN1, SIGIRR, SIGLEC1, SIGLEC10, SIGLEC5, SIK1, SIK3, SIPA1L1, SIRPB1, SKA3, SLAMF1, SLAMF7, SLAMF8, SLC15A1, SLC16A10, SLC19A1, SLC22A15, SLC22A16, SLC22A23, SLC25A22, SLC25A28, SLC25A29, SLC26A11, SLC27A1, SLC29A1, SLC2A3, SLC2A4RG, SLC2A6, SLC30A3, SLC30A4, SLC31A1, SLC31A2, SLC37A2, SLC38A1, SLC39A1, SLC39A10, SLC39A8, SLC40A1, SLC41A2, SLC43A1, SLC43A2, SLC45A3, SLC46A1, SLC46A3, SLC48A1, SLC4A8, SLC6A12, SLC6A7, SLC6A8, SLC7A11, SLC7A8, SLCO4A1, SLFN12, SMAD3, SMARCA5, SMCO4, SMCR8, SMIM8, SNED1, SNX10, SNX20, SNX21, SOCS3, SOD2, SORL1, SP110, SP140, SPATC1, SPHK1, SPIC, SPICE1, SPN, SPOCD1, SPON2, SPRY2, SPTBN2, SPTLC3, SQOR, SRC, SRD5A3, SREBF1, SRGAP3, SRI, SSB, SSBP2, SSBP3, SSPN, SSR3, SSTR2, ST3GAL4, ST6GALNAC3, STAB1, STAC2, STAMBPL1, STARD13, STAT1, STAT2, STAT3, STBD1, STK26, STK32C, STK39, STOM, STOML1, STON2, STRADB, STRIP2, STRN3, STX11, STXBP1, SUSD3, SUSD6, SYNE1, SYNE3, SYNJ2, SYTL3, TAGAP, TAGLN2, TANK, TAP1, TAP2, TAPBPL, TARBP1, TARBP2, TAX1BP1, TBC1D22B, TBC1D2B, TBC1D31, TBC1D4, TBC1D8, TBC1D9, TBK1, TBL1X, TBX21, TCEAL3, TDRD9, TECR, TEKTIP1, TESC, TEX2, TFAP2C, TFEC, TFPI, TGFBI, TGFBR1, THADA, THBS1, THEM4, THRA, TIE1, TIFA, TIMP3, TIPE3, TJP2, TK1, TLE3, TLR2, TLR5, TLR7, TLR8, TM4SF1, TM4SF19, TMC6, TMC8, TMEM106C, TMEM109, TMEM119, TMEM121B, TMEM132A, TMEM140, TMEM150B, TMEM176A, TMEM176B, TMEM178A, TMEM229B, TMEM266, TMEM9, TMPRSS13, TMT1A, TMX1, TNF, TNFAIP2, TNFAIP3, TNFAIP6, TNFAIP8, TNFRSF11A, TNFRSF21, TNFRSF4, TNFSF10, TNFSF13B, TNFSF8, TNIK, TNIP1, TNIP2, TNIP3, TNNI2, TNNT1, TNS3, TOP2A, TP53INP2, TPCN1, TPM2, TPX2, TRAFD1, TREM2, TRERF1, TRIM22, TRIM26, TRIM54, TRIM56, TRIP10, TRPM2, TSFM, TSPAN13, TSPAN15, TSPAN33, TSPYL2, TTC3, TTLL4, TWSG1, TXNDC16, TYMP, TYMS, UBALD2, UBASH3B, UBD, UBE2C, UBE2L6, UBE2S, UBXN4, UGCG, UPK3B, USP13, USP15, USP42, UST, UXS1, VAMP5, VAV1, VCPIP1, VDR, VEGFA, VENTX, VILL, VLDLR, VMA22, VPS9D1, VSIG10L, WARS1, WDPCP, WDR55, WDR91, WLS, WNT5A, WTAP, XAF1, XPNPEP1, XPO5, XRN1, XYLT1, YPEL3, YPEL4, YRDC, ZBTB17, ZBTB7C, ZBTB8A, ZC2HC1A, ZC3H12A, ZC3H3, ZCCHC24, ZDHHC14, ZDHHC2, ZFHX3, ZFP14, ZFP36L1, ZG16B, ZNF117, ZNF138, ZNF200, ZNF253, ZNF256, ZNF284, ZNF331, ZNF367, ZNF395, ZNF443, ZNF462, ZNF491, ZNF503, ZNF528, ZNF589, ZNF652, ZNF672, ZNF704, ZNF714, ZNF804A, ZNF836, ZNF880, ZNF93, ZNFX1, ZSCAN31, ZSWIM4
Column: pone.0198221.s002.xlsx-24h_CtrlvsMtb_MDM-Unnamed_0

Genes (168): ABI3BP, ADAM19, ADAMTS15, ANKRD22, APOO, BIRC3, C11orf96, C4A, CABLES1, CALHM6, CCL20, CCL22, CCL4, CCL5, CCL8, CCR7, CD101, CD38, CERK, CFB, CFP, CISH, CLEC4E, CMPK2, CP, CPVL, CSF2, CXCL1, CXCL10, CXCL11, CXCL13, CXCL9, CYB5R3, CYBRD1, CYP3A7, DCUN1D3, DDX60, DHX58, DIRAS2, DUSP4, DUSP5, EBI3, ECE1, EEPD1, EPSTI1, EREG, FBXO6, G0S2, GBP1, GBP3, GBP4, GBP5, GCH1, GMPR, GNLY, GP1BA, GPR84, GRAMD1A, GZMB, H3C2, H3C3, H3C7, H3C8, H4C5, HAPLN3, HCAR3, HELZ2, HERC5, HERC6, HESX1, HS3ST3B1, IDO1, IER3, IFI35, IFI44, IFI44L, IFI6, IFIH1, IFIT1, IFIT2, IFIT3, IFIT5, IFITM1, IFITM2, IFITM3, IL15RA, IL1A, IL1B, IL23A, IL2RA, IL32, IL6, INSIG1, IRAK2, IRF1, IRF7, ISG15, ISG20, JAK3, JAML, KDM6B, KRT23, LAD1, LAG3, LCN2, LIF, LTA, LY6E, MDK, MMP10, MMP12, MPEG1, MT1E, MT1F, MT1G, MT1M, MT1X, MT2A, MX1, MX2, NBN, NEURL3, OAS2, OAS3, OASL, OCSTAMP, OVOL1, PARP10, PARP14, PARP9, PDE4B, PLK3, PML, PNPLA1, PNPLA3, PSMA3, PSMB9, PSTPIP2, PTGS2, PXN, QPCT, RHOF, RSAD2, S100A9, SAMD9L, SCARF1, SCIN, SERPINB2, SERPINB9, SORL1, STAP1, STAT1, STAT2, THBS1, TLR2, TMEM132A, TNF, TNFAIP6, TNFRSF4, TNFSF10, TNFSF15, TRPC6, UBE2L6, USP18, VSIG4, XAF1, ZC3H12A, ZC3H12C
Column: pone.0198221.s002.xlsx-72h_CtrlvsMtb_HAM-Unnamed_0

Paper: PMC5976201
